Gene lists read by software from the paper's tables and supplementary files (Rummagene). Names were converted to human gene symbols, whatever the organism studied; row order is not kept.

Genes (6): PEF1, TULP1, DIAPH1, PCDHGC3, GAD1, MYRF
Column: tp2016275a.nxml--Unnamed_2
Caption: and cg24137543 led to a more detailed analysis regarding their role in gene transcription (**Table 3**)  Associations of the significant and validated CpG sites and gene expressions in 11 adult healthy individualsGAD1DNMT1DNMT3ACOMTHDAC3PCDHGA6HCRTR1

Genes (7): PCDHGA6, DNMT1, HDAC3, DNMT3A, HCRTR1, GAD1, COMT
Column: tp2016275a.nxml--Gene_expression

Paper: PMC5545735
